Paper: PMC5067972
Gene lists read by software from the paper's tables and supplementary files (Rummagene). Names were converted to human gene symbols, whatever the organism studied; row order is not kept.

Column: v1.xml-TABLE_3-SSTRs_expression; v1.xml-TABLE_5-SSTRs_expression
Genes (5): SSTR1 SSTR3 SSTR4 SSTR5 SSTR2
